Source: Rummagene, which extracts columns of genes from supplementary tables. Genes are given as human symbols even where the study used another organism, and not in the table's order.

Genes (30): ABCA1, SEC61G, DOC2A, SORL1, FERMT2, PICALM, APP, BIN1, CLU, TSPAN14, KAT8, MYO15A, HS3ST5, RHOH, CASS4, WDR12, HAVCR2, BLNK, SNX1, SHARPIN, CHRNE, MAPT, KLF16, EPHA1, NTN5, PTK2B, PLEKHA1, TSPOAP1, TPCN1, KIR3DL2
Column: v1.xml-Table_1-GWAS_LOCUS; v1.xml-Table_2-GWAS_LOCUS

Genes (35): BCKDK, RHOH, MAMSTR, BIN1, SPI1, MYO15A, TSPOAP1, FERMT2, WNT3, KLF16, WDR12, HS3ST5, ABCA1, WDR81, APP, SNX1, PLEKHA1, LILRA5, PTK2B, HAVCR2, TPCN1, SORL1, TSPAN14, CASS4, MS4A4A, PICALM, DOC2A, SPDYE3, BLNK, CLU, SEC61G, SHARPIN, HLA-DQA1, EPHA1, ZFP3
Column: v1.xml-Table_1-NEAREST_GENE

Genes (19): CYFIP2, EMP3, PPP1R16A, DOT1L, RTF2, BRD2, EGFR, ASPHD1, RPA1, LRP4, TSPAN14, PRXL2A, FERMT2, CSTF1, VKORC1, ACP2, CIAO2A, SEZ6L2, GNB2
Column: v1.xml-Table_3-Effector_Gene

Paper: PMC13240668
